Paper: PMC11254810
Source: Rummagene, which extracts columns of genes from supplementary tables. Genes are given as human symbols even where the study used another organism, and not in the table's order.

Column: fimmu-15-1407837.nxml-Table_2-Gene
Genes (32): AR KRAS PPP2R2A PIK3CA RAD51C ATM ERBB2 CDH1 FANCA ESR1 BRCA2 ATR CHEK1 STK11 BRCA1 TP53 HDAC2 BARD1 BRIP1 CDK12 HOXB13 MRE11 FANCL BRAF RAD54L PALB2 NBN CHEK2 RAD51D NRAS RAD51B PTEN
